Gene lists read by software from the paper's tables and supplementary files (Rummagene). Names were converted to human gene symbols, whatever the organism studied; row order is not kept.

Genes (1832): ABAT, ABCB9, ABCC11, ABCC6, ABCC8, ABCC9, ABCF2, ABHD12B, ABHD16A, ABHD17B, ABHD17C, ABHD2, ABI2, ABL2, ACADS, ACAT2, ACBD7, ACE2, ACOT11, ACSBG1, ACSM2B, ACSS2, ACTL8, ACTR1B, ACTR3B, ACTRT1, ACVR2A, ADA2, ADAM10, ADAM15, ADAM22, ADAMTS13, ADAMTS18, ADGRV1, ADO, ADSS1, ADSS2, AFM, AFTPH, AGL, AGMAT, AGPAT1, AGPS, AHDC1, AK5, AKAP11, AKAP17A, AKAP7, AKAP9, AKR1C1, AKR1C2, AKR1C4, AKTIP, ALDH1B1, ALDH1L1, ALDH4A1, ALG8, ALKBH1, ALLC, ALX4, AMBP, AMD1, AMFR, AMIGO1, AMMECR1, AMZ1, ANAPC2, ANKH, ANKRD13D, ANKRD20A1, ANKRD27, ANKRD35, ANKRD36B, ANKRD45, ANKRD46, ANKRD54, ANXA10, ANXA6, AOAH, AP1S2, AP3S1, AP3S2, APC2, APCS, APEH, APIP, APLP2, APOL3, APP, APRT, APTX, AQP12A, AREG, ARF4, ARFGAP2, ARG2, ARGFX, ARHGAP11A, ARHGAP15, ARHGAP20, ARHGAP28, ARHGAP31, ARHGAP35, ARHGAP9, ARHGDIA, ARHGEF1, ARHGEF10L, ARHGEF11, ARHGEF5, ARID5B, ARIH1, ARK2C, ARL14, ARL8A, ARL8B, ARMCX1, ARMCX6, ARPC5, ARPP19, ARSB, ARSK, ASAH2, ASB3, ASNSD1, ASPA, ASPSCR1, ATF4, ATG4A, ATG4B, ATG7, ATL3, ATMIN, ATOSB, ATP1B1, ATP2A3, ATP2C1, ATP5F1D, ATP5IF1, ATP5MC3, ATP6V1D, ATP8A2, ATP8B2, ATXN1, ATXN7, AURKB, AWAT1, AZI2, B9D1, BAALC, BACE1, BAG4, BAG5, BARHL2, BATF2, BBS4, BCAP29, BCAS3, BCHE, BCKDK, BCL2, BCR, BEX4, BICD1, BID, BIRC2, BLOC1S2, BLOC1S6, BMI1, BRAP, BRD10, BRD9, BRIX1, BRMS1L, BRPF3, BSDC1, BSG, BTBD1, BTBD8, BTRC, BUB1, BUB3, C1QB, C1QTNF8, C1R, C4BPB, C8B, CA2, CAB39, CAB39L, CABLES1, CACNA1B, CACNA1F, CACNA1I, CADM2, CADPS2, CALB2, CAMK2G, CAND1, CAPN13, CAPN7, CAPZA1, CARM1, CASD1, CASP1, CASP2, CASP3, CATSPERB, CAV2, CBFA2T3, CBL, CBX8, CCDC102B, CCDC141, CCDC144A, CCDC148, CCDC24, CCDC38, CCDC42, CCDC69, CCDC77, CCDC8, CCDC80, CCDC86, CCDC90B, CCL2, CCL27, CCL5, CCNB1, CCNDBP1, CCNE1, CCNO, CCNYL1, CCP110, CCR2, CCR5, CCSER2, CCT2, CCT3, CCT4, CCT5, CCT6A, CCT7, CD14, CD177, CD200, CD247, CD48, CD53, CD6, CD69, CD79A, CD8A, CD96, CDC14A, CDC42EP1, CDC42SE2, CDCA3, CDCA7L, CDH15, CDH19, CDH23, CDKL3, CDKN2C, CDKN2D, CDKN3, CDRT4, CDS1, CDV3, CEACAM7, CELF1, CENPA, CENPC, CEP170, CEP192, CEP72, CEP95, CEPT1, CERK, CERT1, CFAP65, CFC1B, CGGBP1, CHCHD5, CHD3, CHD8, CHL1, CHMP1A, CHMP1B, CHMP2A, CHMP5, CHMP6, CHN2, CHRDL1, CHRFAM7A, CHRNA10, CIAPIN1, CIB2, CIBAR1, CIITA, CIMAP1C, CISH, CKAP2, CKB, CKMT2, CKS1B, CKS2, CLASP2, CLCA2, CLCF1, CLCNKA, CLDN20, CLEC12A, CLEC14A, CLEC16A, CLEC3B, CLP1, CLPTM1, CLU, CLVS1, CMAS, CMTM1, CMTM8, CNDP1, CNEP1R1, CNOT1, CNOT4, CNOT7, CNTN5, CNTNAP5, COL11A1, COL12A1, COL25A1, COL28A1, COL4A2, COLQ, COMMD10, COMMD6, COPA, COPS2, COPS7A, COQ9, COX15, CPEB2, CPLX2, CPNE9, CPSF6, CPVL, CPXM1, CREB3, CRLF3, CROCC, CRY2, CRYBB2, CRYL1, CSDC2, CSE1L, CSF1, CSGALNACT2, CSNK1E, CSNK2A1, CSNK2A2, CSRNP2, CST5, CSTF2T, CTAGE6, CTBP1, CTCF, CTPS1, CTSK, CTSS, CWC25, CXCL9, CXCR4, CYB5A, CYB5R1, CYB5R3, CYB5R4, CYFIP1, CYP11A1, CYP19A1, CYP1B1, CYP26A1, CYP4B1, CYP4F22, CYP4X1, CYP4Z1, CYP51A1, CYRIB, DACT1, DAP, DAPK1, DAZ4, DBT, DCAF1, DCAF4, DCAF5, DCHS2, DCK, DCLK1, DCT, DCXR, DDX10, DDX39A, DDX3Y, DDX4, DDX55, DECR1, DEDD, DEF6, DEFA1, DEFB123, DEFB134, DEGS1, DENND11, DENND2D, DENND4C, DENND6B, DEPDC1B, DERL1, DFFB, DGCR6, DHDH, DHRS9, DHX15, DHX29, DHX30, DHX9, DIRAS3, DISC1, DKC1, DLC1, DLEC1, DLG3, DMD, DMTF1, DNAH1, DNAH7, DNAJB4, DNAJB6, DNAJC10, DNAJC12, DNAJC17, DNAJC21, DNAL4, DNER, DNMT1, DNMT3B, DPH1, DPH3, DPP6, DPP7, DPT, DPY30, DPYSL4, DQX1, DRD4, DSCAM, DUS2, DUSP11, DUSP12, DUSP14, DUSP15, DUSP4, DYNC2I1, DYNLL1, DYNLRB1, DYNLT3, DYRK1A, ECE2, ECH1, EED, EEF1B2, EEF2K, EEPD1, EFCAB5, EFCAB6, EFCAB7, EFS, EGR3, EHBP1, EI24, EIF1AY, EIF2S2, EIF4E, EIF4EBP3, EIF4G2, ELANE, ELAPOR2, ELMO1, ELOVL3, ELOVL5, EMC4, EMID1, EML3, EML5, ENO1, ENOX2, ENTPD2, ENTPD3, ENTPD8, EPB41, EPPIN, EPX, ERAP2, ERBB3, ERC1, ERCC3, EREG, ERICH1, ERMN, ESR1, ESS2, ETFB, EVC, EVC2, EXO1, EXOC1, EXOC2, EXOC4, EXOSC10, EXOSC3, F7, FAHD2B, FAM110C, FAM133B, FAM20C, FAM53C, FAM9B, FAN1, FANCL, FARSB, FAS, FASTK, FASTKD2, FASTKD4, FAT3, FBF1, FBLN5, FBN1, FBP1, FBXL7, FBXO17, FBXO22, FBXO3, FBXO41, FBXO5, FBXW11, FBXW7, FBXW9, FCAR, FCN3, FCSK, FER1L5, FEZ1, FGD6, FGFBP3, FGFR3, FGL1, FGR, FHIP2B, FHL2, FIBP, FIGNL1, FKBP2, FKBP3, FKRP, FLCN, FLG2, FLNA, FLT4, FMNL2, FNDC3A, FNDC8, FOXO3, FOXP1, FRAT1, FRMPD3, FRY, FSHB, FUCA2, FUT1, FUT6, FZD1, G3BP1, G3BP2, GAB1, GABRB1, GAGE1, GALR1, GAPDH, GAPDHS, GATD1, GBE1, GDA, GDAP1, GDAP2, GDNF, GEM, GFER, GFUS, GGA1, GGH, GGPS1, GGT1, GIPC1, GJB6, GLIS2, GLRA2, GLRA3, GLRX2, GLRX3, GLUD1, GNAI1, GNAQ, GNB2, GNE, GNPNAT1, GOLGA4, GOLGA7, GON4L, GP5, GPA33, GPALPP1, GPAM, GPATCH4, GPC1, GPR137C, GPR143, GPR149, GPR150, GPR155, GPR160, GPR17, GPR19, GPR37L1, GPR45, GPR84, GPS1, GPX3, GPX6, GRAMD1A, GRAMD4, GRAP, GRAP2, GRB10, GRB2, GREM1, GRHL3, GRIK2, GRIK3, GRINA, GRPEL2, GSC, GSPT1, GTF2A1L, GTF2B, GTF3C1, GTPBP6, GUCY2C, H2AC17, H2AC25, H2AZ1, H2BC12, H4C14, H4C3, H4C8, HACD1, HACD2, HADHA, HAGH, HAS3, HBA2, HBB, HCFC2, HCN1, HCN4, HDAC11, HDAC2, HDAC3, HECTD1, HEMGN, HERC4, HEY1, HFE, HGD, HHATL, HIF3A, HIGD2B, HINFP, HINT1, HINT3, HLA-A, HLA-DPB1, HLA-E, HLCS, HMGN3, HMGXB4, HMOX2, HNF1B, HNRNPA2B1, HNRNPA3, HNRNPAB, HNRNPC, HNRNPF, HOPX, HOXA10, HOXA3, HOXC13, HP1BP3, HPS4, HRAS, HRC, HRG, HSBP1, HSD17B11, HSD17B14, HSD17B6, HSD17B8, HSD3B1, HSDL2, HSF2, HSF2BP, HSP90AA1, HSPA1L, HSPA2, HSPB7, HSPD1, HTRA2, HYDIN, HYLS1, IBSP, ICA1, ICA1L, ICAM1, ICMT, IDE, IDH1, IDH2, IDH3A, IER5, IFNB1, IFRD2, IFT122, IGBP1, IGF2BP2, IGFBP3, IKZF1, IKZF4, IL15, IL17RB, IL17RC, IL1A, IL25, IL33, IL33R, IL4, ILF3, INCA1, ING1, INO80, INPP1, INSC, INTS1, INTS12, IP6K1, IPO7, IRAK1BP1, IRAK2, IRX1, ITFG1, ITM2A, IVD, IVNS1ABP, JADE3, JAZF1, JMY, KALRN, KAZALD1, KBTBD7, KCMF1, KCNAB1, KCNC2, KCNH7, KCNJ1, KCNMB3, KCNQ1, KCTD12, KCTD14, KDM4B, KDM4C, KDM4D, KDM5D, KDR, KEAP1, KIDINS220, KIF23, KIF26B, KIFC1, KIR2DL5B, KLB, KLF3, KLF8, KLHL32, KLHL4, KLHL6, KLHL7, KLHL8, KLK12, KLRC3, KLRD1, KLRG1, KNDC1, KPNA2, KPNA3, KPTN, KRABD5, KRT28, KRT6C, KRT8, KRT85, KRTAP10-5, KRTAP19-3, KRTAP2-2, KRTAP22-1, KRTAP4-4, KRTAP4-7, KRTAP4-8, KYNU, L2HGDH, L3MBTL4, LACTB, LAMB3, LAMP2, LARP1, LARP6, LARS1, LAS1L, LAT2, LATS1, LCE1F, LCN15, LCP1, LCP2, LDHAL6A, LDHD, LEAP2, LEFTY1, LEP, LFNG, LGI2, LGI4, LGR5, LILRA6, LIMCH1, LIMS1, LIPA, LIPT1, LIX1L, LLGL2, LNP1, LNPEP, LPA, LRBA, LRG1, LRRC1, LRRC14, LRRC37A, LRRC46, LRRC47, LRRC51, LRRC8C, LRRC8D, LRRFIP2, LRRN1, LRTM2, LSM11, LUC7L, LY6G5C, LY6H, LY75, LYAR, LYPD5, LYVE1, MAD2L1, MAEA, MAFG, MAGEA4, MAGEB2, MAGED2, MAMDC2, MAN1B1, MAOA, MAP4K4, MAPK1, MAPK10, MAPK3, MAPK8IP3, MAPK9, MAPKAP1, MAPKAPK3, MARF1, MARK4, MARVELD3, MAT1A, MAT2B, MATK, MATN4, MBNL1, MCOLN2, MCUR1, MDGA2, MDK, MEA1, MECP2, MED10, MED13, MED16, MED22, MED26, MED29, MEIS2, MESD, METRNL, METTL4, METTL5, METTL6, METTL9, MGAT4A, MGAT4C, MID2, MINAR1, MINK1, MIXL1, MKRN2, MLC1, MLKL, MLLT10, MMP9, MMRN2, MND1, MNT, MOSPD2, MOSPD3, MOXD1, MPG, MPPE1, MRE11, MRGPRX2, MRM2, MRPL32, MRPL34, MRPL36, MRPL45, MRPL48, MRPL49, MRPL51, MRPL55, MRPL57, MRPS15, MRPS16, MRPS17, MRPS18A, MRPS2, MRPS24, MRPS25, MRPS34, MRPS5, MRPS6, MS4A13, MS4A7, MSH5, MSL3B, MSMO1, MSRB1, MTA2, MTDH, MTHFD2L, MTMR2, MTRF1, MTSS1, MUC6, MXRA7, MYEF2, MYL3, MYL5, MYO3A, MYOM2, MYORG, NABP1, NANS, NAPEPLD, NAPG, NAT14, NBN, NCAPH, NCAPH2, NCKAP1, NCKIPSD, NCR3, NDEL1, NDOR1, NDRG3, NDUFA13, NDUFB1, NECTIN1, NEDD4, NEIL1, NELFE, NEXMIF, NF1, NFAT5, NFATC2IP, NFIC, NFKBIZ, NFRKB, NGDN, NGF, NHERF1, NHERF4, NID1, NIPA2, NKX6-3, NLGN4Y, NLN, NLRX1, NMBR, NMNAT1, NMRAL1, NOL6, NOL8, NOM1, NOMO3, NONO, NOP56, NOTO, NOX3, NOXA1, NOXO1, NPEPL1, NPEPPS, NPFFR1, NPY5R, NQO1, NR0B1, NR1D2, NR3C1, NR4A3, NRAP, NRG1, NRG2, NSD3, NSUN2, NSUN5, NTHL1, NTN4, NUAK1, NUCKS1, NUDCD2, NUDT2, NUDT22, NUDT4, NUP35, NUP50, NUP62, NUP88, NXPH4, OBP2A, OBSL1, ODF2L, OGDH, OGFRL1, OLA1, OLAH, OMD, ONECUT3, OPLAH, OR10A4, OR13H1, OR1N1, OR2A7, OR2AT4, OR4P4, OR51B2, OR52M1, OR56B1, OR5K2, OR7G3, OR8B3, OR8H2, ORC4, ORMDL3, OSBPL8, OSGIN1, OSTM1, OTUD1, OTULIN, OTX2, P2RX2, P2RX3, P2RX5, P2RY10, P2RY2, P4HA1, PABIR2, PAGE2B, PAIP2B, PALM, PAMR1, PANX1, PAOX, PAPLN, PAQR3, PAQR6, PARD6G, PARP2, PARP3, PARP8, PATJ, PAX3, PAX7, PC, PCBP2, PCDH11X, PCDH11Y, PCDH17, PCDHA1, PCDHA4, PCDHAC1, PCDHGA1, PCDHGB2, PCID2, PCNP, PCSK6, PCYT2, PDC, PDCD10, PDCD2, PDCD2L, PDCL3, PDE4B, PDE7B, PDGFA, PDGFD, PDHA2, PDHX, PDIK1L, PDK2, PDK3, PDS5A, PDS5B, PDSS1, PDZD8, PDZRN3, PEBP4, PEDS1, PEG10, PEMT, PER1, PEX12, PEX5L, PFKL, PFN1, PGAP3, PGBD2, PGPEP1, PGS1, PHACTR3, PHC3, PHEX, PHF1, PHF14, PHF20L1, PHKB, PHYH, PHYHIPL, PI15, PIEZO2, PIGC, PIGK, PIGQ, PIK3CA, PIM3, PIP4P2, PIP5K1B, PITPNB, PKLR, PKN1, PLA2G2A, PLB1, PLCL1, PLEKHA3, PLEKHG7, PLEKHJ1, PLEKHN1, PLEKHO2, PLPBP, PLPP2, PLXND1, PMEPA1, PMM2, PMPCA, PNLIP, PNLIPRP3, PNPLA2, POFUT1, POGLUT1, POLR1H, POLR2A, POLR2B, PORCN, POU2AF1, PPA1, PPAN-P2RY11, PPARA, PPARG, PPARGC1A, PPFIA1, PPFIBP1, PPID, PPIE, PPIL4, PPM1A, PPM1D, PPP1R12A, PPP1R12B, PPP1R13B, PPP1R1B, PPP1R8, PPP2R3B, PPP2R5C, PPP6C, PRAME, PRAMEF1, PRAMEF7, PRAMEF9, PRDM1, PRDM10, PRDM16, PRH1, PRICKLE3, PRKAG2, PRKAR1A, PRKDC, PRLH, PRODH, PROKR1, PROS1, PRPF38B, PRPS1L1, PRPS2, PRPSAP2, PRR5, PRRC2A, PRRX2, PSMA1, PSMA2, PSMA4, PSMB2, PSMB5, PSMC1, PSMC3, PSMC3IP, PSMD10, PSMD12, PSMD13, PSMD14, PSME1, PSME3, PSPH, PSTK, PTBP2, PTDSS2, PTGER4, PTPN20, PTPN5, PTPRA, PTPRC, PTPRD, PTPRG, PTPRJ, PTRH2, PUM3, PVRIG, PXK, PXMP2, PXMP4, PYGB, QDPR, QKI, QPCT, RAB17, RAB36, RAB37, RAB3D, RAB43, RAB9A, RAC1, RAC2, RACGAP1, RAD1, RAE1, RALB, RALGPS2, RAMP2, RANBP6, RAP1A, RAP1GDS1, RAP2A, RAP2B, RASSF4, RASSF6, RAX, RBBP8, RBKS, RBM11, RBM18, RBM26, RBM28, RBM34, RBM4, RBM46, RCAN1, RCC2, RCCD1, RCHY1, RDH13, RDH14, REEP6, RELB, RELN, RELT, RENBP, REPS2, REV1, RFC1, RFK, RFX5, RGMB, RGP1, RGPD5, RGS11, RGS12, RGS13, RGS19, RGS3, RHOC, RHOT1, RHOT2, RHOXF2B, RIBC1, RIN2, RIOK3, RIPOR1, RMND1, RNASE2, RNASE3, RNASEL, RNF183, RNF38, RNF40, RNF43, RNF6, RNF8, RNPEP, RO60, ROCK1, RPAP1, RPAP3, RPL10, RPL29, RPL34, RPL6, RPL7A, RPL9, RPP21, RPP30, RPRD1A, RPS27L, RPS4Y1, RPS4Y2, RPS6KA5, RPS6KB2, RPS6KC1, RRM2B, RRP1, RRP1B, RRS1, RSBN1L, RSRC1, RTN4, RUFY1, RUFY2, RWDD1, RXRA, RYR3, S100A1, S100A13, S100A4, SAAL1, SACK1H, SACS, SAFB, SAMD11, SAMD7, SAR1B, SARAF, SARM1, SAT2, SBNO1, SCAF11, SCCPDH, SCGB2A1, SCHIP1, SCLY, SCN3A, SCNM1, SCNN1A, SCRN3, SCUBE1, SCYL3, SDCCAG8, SDK1, SDK2, SEC14L2, SEC23B, SEC61A1, SEC62, SEC63, SELENBP1, SELENON, SELENOO, SELENOS, SELENOT, SELP, SEMA3E, SEMA5A, SEMA6A, SEMA7A, SEPSECS, SERAC1, SERINC3, SERPINB3, SESN3, SETD3, SFMBT1, SFTPD, SFXN1, SH3KBP1, SHD, SIDT2, SIL1, SIRT3, SIRT4, SIRT5, SKAP1, SKIL, SLBP, SLC12A6, SLC13A4, SLC19A1, SLC1A4, SLC1A7, SLC22A15, SLC22A17, SLC22A7, SLC24A2, SLC25A10, SLC25A11, SLC25A25, SLC25A26, SLC25A34, SLC25A36, SLC25A53, SLC26A1, SLC26A2, SLC26A9, SLC27A4, SLC29A2, SLC2A4, SLC2A9, SLC31A2, SLC34A2, SLC35D1, SLC37A1, SLC38A10, SLC38A3, SLC38A7, SLC39A3, SLC39A6, SLC43A3, SLC44A1, SLC44A4, SLC4A4, SLC50A1, SLC5A10, SLC5A7, SLC60A1, SLC68A1, SLC6A15, SLC6A8, SLC71A1, SLC7A10, SLC7A13, SLC7A2, SLC7A6, SLC7A9, SLC9B2, SLCO1B3-SLCO1B7, SLCO3A1, SLX4, SMAD1, SMAD3, SMAD6, SMAP1, SMARCA1, SMC2, SMN1, SNAI1, SNAPC2, SNAPC4, SNAPIN, SNN, SNRPA1, SNRPD1, SNX2, SNX21, SNX25, SNX27, SNX3, SNX33, SOCS5, SOD3, SOS1, SOX17, SOX4, SPAG9, SPG7, SPIN3, SPINK4, SPN, SPNS3, SPP1, SPPL2C, SPRR1A, SPRY4, SPRYD4, SPTLC1, SRD5A3, SRM, SRPK1, SRPK2, SRRM1, SRSF10, SRSF4, SRSF7, ST14, ST3GAL6, ST6GAL2, ST6GALNAC4, ST7, STAM2, STAMBP, STARD13, STARD3, STARD3NL, STAU1, STEAP4, STIL, STIM1, STIM2, STMN1, STRADB, STRAP, STT3B, STX19, STX7, STYX, SUCLA2, SULT1A3, SULT1C4, SURF1, SUV39H2, SVIL, SYNE2, SYS1, TAC3, TACC3, TACR1, TAF5, TARS1, TARS3, TAS1R2, TAS2R16, TAS2R60, TATDN3, TBC1D3C, TBCE, TBK1, TBL2, TBX19, TBXA2R, TCEA2, TCEAL7, TCF12, TCF19, TCF7L1, TCOF1, TCP1, TCTA, TDP1, TDP2, TDRD7, TECRL, TEKTL1, TENT4A, TERF2, TEX10, TFAP2B, TFB1M, TGFB2, THAP11, THBS2, THEM5, THRA, THYN1, TIAL1, TIMM23, TIRAP, TLK2, TLL2, TLR10, TM4SF5, TM7SF2, TMC4, TMCO2, TMED8, TMEFF1, TMEM116, TMEM126B, TMEM151A, TMEM167A, TMEM168, TMEM183A, TMEM205, TMEM26, TMEM31, TMEM38B, TMEM94, TMF1, TMLHE, TMTC4, TMUB2, TMX3, TNFRSF6B, TNFSF11, TNFSF12-TNFSF13, TNFSF14, TNIK, TNKS2, TNPO2, TNRC6B, TNRC6C, TOR1B, TPM3, TPX2, TRAF6, TRAIP, TRAPPC6A, TRIM13, TRIM24, TRIM37, TRIM62, TRIM69, TRMT112, TRO, TRPA1, TRPM3, TRPS1, TRPV1, TRUB1, TSC22D4, TSPAN12, TSPAN31, TSPOAP1, TSPYL4, TTC13, TTC14, TTC21B, TTC28, TTLL3, TTR, TTYH1, TUBA1A, TUBA1B, TUBA1C, TUBB, TUG1, TUSC1, TUT4, TWSG1, TXN2, TXNDC2, TXNIP, TXNL1, TYW1, UACA, UBA5, UBA6, UBASH3A, UBB, UBE2D2, UBE2F, UBE2M, UBE2NL, UBE2V2, UBE3A, UBE3B, UBFD1, UBQLN1, UBTD1, UBTF, UBXN11, UBXN6, UBXN7, UCHL5, UGT1A6, UGT2B4, UGT8, UNC119, UNG, UPF2, UPF3A, UPK1A, UPP1, UPRT, USP15, USP9Y, USPL1, UTY, VARS2, VAV1, VBP1, VCAM1, VCX2, VEZT, VLDLR, VN1R2, VOPP1, VPS13B, VPS37A, VPS37B, VRK3, VSTM1, VWC2, WAC, WDFY3, WDR12, WDR26, WDR27, WDR33, WDR38, WDR44, WDR46, WNT8A, WTAP, WWC1, WWP1, XAGE3, XCR1, XKR6, XPNPEP3, XTBD1, YIPF4, YME1L1, YPEL2, YPEL5, YWHAB, YWHAQ, ZBED3, ZBTB14, ZBTB43, ZBTB48, ZBTB9, ZC3H14, ZC3H15, ZC3H4, ZDHHC15, ZDHHC3, ZFAND1, ZFP1, ZFP82, ZFY, ZKSCAN1, ZKSCAN2, ZKSCAN8, ZMAT3, ZNF117, ZNF143, ZNF154, ZNF184, ZNF202, ZNF235, ZNF236, ZNF250, ZNF287, ZNF30, ZNF318, ZNF32, ZNF331, ZNF34, ZNF346, ZNF397, ZNF415, ZNF451, ZNF491, ZNF557, ZNF565, ZNF582, ZNF630, ZNF649, ZNF660, ZNF662, ZNF740, ZNF827, ZNF830, ZNF875, ZNRD2, ZP1, ZRANB2, ZSWIM3, ZWINT, ZZZ3
Column: Table_1.xlsx-Table_S8-Table_S8

Genes (840): A1BG, ABCC6, ABCG1, ABHD14B, ABL2, ACAD10, ACAD11, ACOT1, ACOT11, ACSF3, ADA2, ADAM15, ADAMTS4, ADAMTS6, ADARB1, ADCY4, ADCY5, ADCYAP1R1, ADO, ADRA1B, ADSS1, AFM, AGL, AK5, AKAP13, AKAP6, AKAP7, AKR1C4, AKT1, ALDH1L1, ALDH7A1, ALG11, ALKAL1, AMPD3, AMZ2, ANAPC2, ANK2, ANKRD20A1, APBA1, APOA5, APOBEC1, APOBEC3B, APRT, APTX, AQP10, ARF4, ARHGAP19, ARHGEF28, ARL4D, ARMC10, ARTN, ARVCF, ASF1B, ASS1, ATAD3A, ATF2, ATG7, ATRIP, BACE2, BAD, BBS7, BCS1L, BID, BIRC5, BMI1, BNIP2, BRCA1, BRD8, BSG, BTN3A1, C1GALT1C1, C3, CA5A, CACNA1A, CACNA1D, CACNA1G, CACNG6, CADM2, CALCOCO1, CAMKK1, CAMKK2, CAND1, CAND2, CAPN12, CAPZA1, CASP4, CAV2, CAVIN3, CBFA2T2, CBL, CC2D1A, CCDC126, CCDC149, CCDC24, CCDC42, CCL4L1, CCM2, CCNB1, CCR6, CCT5, CD276, CD300LG, CD69, CD99, CDH23, CDH6, CDK18, CDK5RAP3, CDKL3, CDKN2A, CDRT4, CDX2, CEBPG, CELF6, CEP164, CEP290, CFB, CFH, CFHR3, CGB5, CHKB, CHN2, CHST4, CHST8, CIPC, CITED4, CKS1B, CLCN3, CLCNKA, CLIC5, CLIC6, CLK1, CLN3, CLPTM1, CMTM7, CNDP1, CNTN1, COL5A3, COPZ2, COQ6, CPT1C, CREB1, CRLF2, CSNK1D, CSNK1G2, CSTF3, CTBS, CTLA4, CTNND1, CUEDC1, CYP1B1, CYP26B1, CYP4B1, CYP4F12, DAP, DARS1, DAZ4, DAZAP1, DBP, DCAF11, DCAF12L1, DCAF13, DDX3X, DDX47, DDX53, DDX55, DEFA1, DEFA4, DEFB104A, DENND3, DHTKD1, DHX16, DHX34, DKC1, DLEC1, DLGAP1, DNAAF4, DNAH1, DNAJB2, DNASE1L1, DNMT3A, DOCK10, DOK7, DPH6, DPP3, DPP7, DRAM1, DRC4, DRD1, DSC1, DSG4, DSP, DUS2, DUSP14, DUX4, DYNC2I1, DYNLRB1, DYSF, EDNRA, EDNRB, EEF2K, EGFL6, EGFL7, EGFLAM, EIF1AY, EIF1B, EIF3E, ELOA2, ELOVL7, EMCN, EML3, ENAH, EPGN, EPHA7, ERCC1, ERCC5, ERCC8, ESYT2, ETF1, ETNK2, ETS1, F11R, F2RL3, FAHD1, FAM110D, FAM151B, FAM153A, FAM3C, FAM47B, FBXO11, FBXW9, FER1L5, FGD2, FGFR1OP2, FKBP9, FLNB, FLT3LG, FLVCR1, FLVCR2, FNDC5, FOXE1, FOXF2, FOXN1, FOXP4, FSCN3, FUT9, G3BP1, GAA, GAB1, GABBR1, GABRG3, GABRP, GABRR1, GAK, GALK1, GAR1, GAS6, GATA4, GATD1, GBA3, GBP3, GCH1, GCNT2, GGT1, GGT6, GIPC1, GLIS2, GLYCTK, GLYR1, GMFB, GNG11, GNG4, GOLGA7, GOLGA8A, GPC1, GPR68, GPX3, GRAP, GREB1, GRIK3, GRM2, GRPEL2, GSTA3, GSTO2, GSTT1, GSX2, GUCY2D, H2AZ1, H2BC1, H2BC26, HAT1, HCRTR1, HDAC4, HEMK2, HFE, HINT3, HIPK1, HIPK3, HK1, HLA-A, HLA-B, HLA-F, HMBS, HMMR, HNMT, HNRNPA1, HOOK3, HOXB6, HPCAL1, HPX, HRC, HRG, HSBP1, HSD17B14, HSP90AA1, HSPB7, HTR7, HYAL1, HYCC2, HYDIN, ICA1L, IFITM3, IFNAR2, IFNW1, IGFBP1, IGFBP3, IGFBP6, IGFBP7, IL15, IL17RC, IL36B, IL4R, ING4, INPP1, INPP4B, INPP5B, INTS1, INTS12, INTS4, IRAK2, IRAK4, ITCH, ITGA10, ITGA8, ITM2A, ITPR1, JMJD1C, KANK3, KATNAL1, KBTBD12, KCNC1, KCNC2, KCNG4, KCNH2, KCNH5, KCNJ11, KCNJ15, KCNMB3, KDELR3, KDM4B, KDM5D, KDR, KIAA0319L, KIF24, KIF27, KIF2A, KIF3B, KIF5A, KL, KLHDC1, KLHL12, KLHL38, KLK14, KLK6, KMT2E, KNG1, KPNA4, KRT72, KRTAP24-1, KRTAP6-3, LAMA2, LAMC2, LBH, LCE3C, LCE3E, LCK, LCN12, LDHD, LDLRAD3, LEPR, LEPROTL1, LGTN, LIN37, LIPN, LPGAT1, LRRC61, LRRN1, LRWD1, LTBR, LTO1, LY6G6D, LYPD2, LYPD5, LZTS1, MAGEC2, MAN2C1, MAP1LC3A, MAP3K8, MARVELD2, MAX, MBNL1, MCUR1, MED12, MEGF9, MFN1, MGARP, MGMT, MIA2, MIB2, MID2, MINDY1, MLKL, MLLT10, MME, MMP28, MOCS1, MOCS2, MOV10, MPPED1, MPZL1, MRPL27, MRPL34, MRPL38, MRPL44, MRPL9, MST1, MST1R, MSX2, MTMR11, MTUS2, MUC17, MVB12B, MYBPC1, MYBPHL, MYH7, MYL9, MYOC, NAALADL1, NADSYN1, NAGLU, NANOS1, NAP1L2, NAV2, NDUFB1, NECTIN2, NEIL2, NFATC3, NGRN, NLGN4Y, NLN, NME2, NOP16, NOP53, NOP56, NPAS1, NPBWR2, NR1D2, NRN1L, NSDHL, NSFL1C, NTNG2, NUP155, NUP98, NUTM2A, OAZ3, OGFR, OMD, OR10A4, OR10G2, OR13C2, OR2AE1, OR2B6, OR4D11, OR4X1, OR6C74, OR6T1, OR6X1, ORAI3, ORMDL2, OTUB2, OTUD6B, OTX2, P4HA2, PABPC4, PABPC5, PAGE4, PAH, PALS1, PANK1, PARD6G, PARL, PATZ1, PAX2, PCDH11Y, PCDHGA11, PCDHGA3, PCNX3, PDC, PDE1A, PDE4DIP, PDE6D, PDE9A, PDPK1, PDZD11, PEA15, PEG10, PELP1, PFDN6, PFKFB4, PGAP6, PGGHG, PHC2, PHF14, PHF8, PHYKPL, PI15, PIP4P1, PIWIL3, PKP1, PLA2G12A, PLAA, PLAC8, PLAC9, PLD3, PLEKHA1, PLXNB3, PNKD, PNKP, POFUT1, POGLUT1, POLD4, POM121, POMT1, PPARGC1A, PPFIA3, PPP1R1B, PPP2CB, PPP2R2B, PPP2R2D, PPP2R3B, PPP6R2, PRAF2, PRKCD, PRMT1, PROCR, PRODH, PROS1, PRPS1L1, PRR13, PRR3, PRR7, PRRG2, PRRX2, PSD3, PSKH2, PSMB8, PSTK, PSTPIP2, PTGER1, PTP4A3, PTPA, PTPN22, PTPN3, PTPRC, PWWP3B, PYM1, QKI, RAB11FIP1, RAB21, RAB37, RAB41, RACGAP1, RAD23A, RAD50, RAD51, RANBP6, RAP1A, RAP2B, RASSF4, RB1CC1, RBM10, RCAN1, RCCD1, REV1, RFC4, RFLNA, RFPL4B, RGPD4, RGS14, RHAG, RHOD, RHOT1, RIGI, RIT2, RLN3, RNF11, RNF111, RNF41, RNF6, RPL22L1, RPL29, RPL32, RPRD1A, RPS23, RPS27L, RPS4Y1, RPS4Y2, RREB1, RSBN1L, RSRC2, RTN4, RUMY4, RUNX2, S100PBP, SACK1C, SCARB1, SCARF2, SCCPDH, SCMH1, SCN3A, SDF2, SDR16C5, SEC14L2, SEMA6D, SEPHS2, SERPINB11, SERPINF1, SESN3, SF3B5, SFMBT1, SFT2D2, SGCB, SGO1, SGSH, SGSM1, SGTB, SH3TC1, SHARPIN, SHOX, SIAH1, SIGMAR1, SIL1, SKAP2, SLBP, SLC13A4, SLC17A6, SLC22A9, SLC25A10, SLC25A30, SLC26A1, SLC26A7, SLC33A1, SLC35G5, SLC35H1, SLC37A4, SLC38A3, SLC39A2, SLC39A8, SLC4A9, SLC60A1, SLC66A1, SLC6A20, SLC8A3, SLCO2A1, SMAD2, SMARCD1, SMARCD2, SMCR8, SNAPC4, SNX19, SNX33, SOCS4, SORBS2, SOX11, SP140, SPAG4, SPATA31A3, SPDYA, SPOCD1, SPRY1, SPRY4, SPTLC1, SREBF1, SRSF10, SSBP4, ST6GALNAC4, ST7, STAR, STAT1, STC1, STEAP1, STK38, STX5, SUGP1, SWAP70, SYCP3, SYNGR1, SYT7, TAB3, TACSTD2, TAF2, TAF6L, TAFA2, TAFA4, TANK, TAS2R14, TAS2R42, TBC1D2, TBC1D28, TBC1D3G, TBCD, TCEAL8, TCERG1, TCN2, TFPI, TGFBR2, TGM2, THEM4, TIMP2, TIMP4, TJP3, TLNRD1, TMC7, TMCC1, TMEM126B, TMEM143, TMEM151A, TMEM175, TMEM33, TMEM61, TMEM86B, TMEM94, TMOD3, TMPRSS13, TMPRSS4, TMSB4Y, TNFAIP3, TNFRSF14, TNFRSF4, TNFRSF6B, TNIP2, TNS2, TP53AIP1, TPCN1, TPR, TPRKB, TRAK1, TREM1, TRIM13, TRIM16, TRIM27, TRIM69, TRIM7, TRPC4, TRPC4AP, TRPT1, TRPV2, TSPAN31, TSPAN4, TSSK6, TTC14, TTC22, TTC23, TTC8, TTLL2, TTR, TUBA1C, TXLNB, UACA, UAP1L1, UBA3, UBB, UBE2D2, UBE2I, UBQLN1, UBXN11, UGGT2, UGT1A9, UHRF1, ULBP1, UPF3A, USH2A, USP17L2, USP9Y, UTS2, UTY, VBP1, VDAC2, VEZT, VIPR2, VN1R4, VPS28, VWF, WDR13, WDR25, WDR45, WDR46, WDR97, WFDC1, WNT3, XAB2, XIAP, XIRP1, YWHAE, ZBED1, ZBTB18, ZC3H14, ZCCHC9, ZDHHC1, ZFAT, ZFP64, ZFY, ZKSCAN1, ZNF155, ZNF200, ZNF214, ZNF239, ZNF248, ZNF354B, ZNF391, ZNF415, ZNF432, ZNF441, ZNF492, ZNF517, ZNF595, ZNF669, ZNF76, ZNF763, ZPR1
Column: Table_1.xlsx-Table_S9-Table_S9

Genes (195): ADRA1B, AIF1, AKT2, ANKZF1, ANPEP, AP1AR, AP1S3, APOOL, ARL10, ARPP21, ASCL1, ASPSCR1, ATG16L2, ATP10A, ATP2A1, ATP5F1A, ATP6V0A2, BST1, BTRC, C18orf54, C21orf58, CACNA1F, CALB1, CALD1, CAMKK2, CAPN3, CASP14, CAT, CAVIN1, CCDC62, CCND1, CD44, CDC6, CEPT1, CHRD, CLCF1, CLNS1A, COL4A6, CTSS, DCN, DDX3Y, DHX36, DIMT1, DNAJC30, DUSP16, DUSP19, DYNC1H1, DZANK1, EED, EEF1A1, EIF1AY, ENOSF1, EPHB1, ERG, FBXO32, FGD3, FGF4, FGF7, FGFBP1, FKBP8, FRMD4A, GDPGP1, GRM5, GSC, HAPLN1, HEATR1, HECA, HECTD4, HELLS, HMMR, HOXA7, HS3ST1, IGSF1, IL10, IL1A, INPP5F, INTS7, IQGAP1, ITGB8, JRK, KAT6A, KCNK15, KCTD15, KDM4B, KDM5D, KIZ, KLF12, KRTAP4-3, LDLR, LHFPL1, LOXL4, LRCH3, LYAR, MAGI1, MAS1L, MC4R, MCAM, MELTF, MEX3D, MMP19, MRAP2, MSI2, MUSK, MYOF, NANOG, NANS, NCKAP5L, NCOR1, NFKBIB, NLGN4Y, NOL4L, NOXRED1, NR4A1, NT5C, NUTM1, OBSL1, OR10H1, OR2H2, ORAI2, ORC5, PABIR1, PARM1, PARPBP, PCYT1B, PDZD2, PEX5L, PGBDF, PGR, PHACTR2, PLAUR, PLN, PNOC, POSTN, PRR22, PSG2, PSMB8, PSPN, PTK2B, PTN, QTRT1, RASL11B, RASSF4, RELL1, RNFT1, ROCK1, RPS4Y1, RTCA, SAMD9L, SAV1, SCGB2A1, SEC14L4, SEL1L2, SERP2, SETD5, SIRAL1, SLC13A3, SLC1A4, SLC22A16, SLC33A1, SLFN13, SOCS1, SP5, SPRR1A, SRSF10, SSH2, STEAP1, SYTL3, TCEANC2, TDRD6, TEX14, TFAP2A, TIGD4, TMEM161A, TMEM67, TOM1L1, TP53BP1, TSHB, TTC9B, UBA6, UFSP1, USP9Y, UTY, VAMP1, VEPH1, VRK3, WNT5B, WWC1, ZDHHC21, ZNF426, ZNF446, ZNF606, ZNF83, ZNF93, ZSCAN18, ZSCAN30
Column: Table_1.xlsx-Table_S22-Table_S22_DEGs_found_between_M-controls_vs_F-controls_in_Whole_Hippocampus_brain_tissue_GSE5281

Genes (244): ACBD6, ADRM1, AFAP1L1, AGFG1, ALKBH3, ANKRD36B, APH1A, ARFGAP3, ARHGAP33, ASIC1, BCL2L13, BICD1, BRAF, BRWD1, BTF3, BTG3, C1orf52, C6orf62, C9orf72, CADM1, CARS1, CAST, CCNG2, CCT6A, CD2BP2, CD40, CD99, CDADC1, CDC37L1, CEP126, CFAP95, CHMP2A, CHPT1, CNBP, CNIH4, CREBZF, CSF1, CSNK1D, CSRP2, CTHRC1, CTTNBP2NL, CYP39A1, DCUN1D3, DDX3X, DDX3Y, DGKG, DKK1, DNAAF9, DPH3, DST, EFR3A, EIF1AX, EIF1AY, EIF2A, EIF2B1, EIF2S2, EIF2S3, EMC7, EOLA1, EOLA2, ERO1A, ETF1, FADS3, FARP1, FDX1, FNBP4, FUT9, FYTTD1, GABRB2, GALNT2, GBP1, GPKOW, GPR107, GPR180, GSPT1, GTF2H5, GTF3C2, GTPBP2, GUCY1A2, H2AZ1, HDLBP, HIC2, HMCES, HOOK3, HSPA9, IDI1, IFRD1, ILF2, INTS1, JAKMIP2, KDM5C, KDM5D, KDM6A, KIAA0930, KLF7, LAPTM4B, LARP1B, LCMT2, LIMD1, LMNA, LRIF1, LRPAP1, LRRC4C, MAP1A, MAPK1IP1L, MBD1, MCEE, MED28, MILR1, MMADHC, MRPL42, MRPS30, MYO10, MYOF, NAMPT, NAV1, NDST3, NDUFAF4, NDUFS4, NLGN4Y, NPM1, NRAS, NRP2, NSD2, NSMCE2, OGDH, ORC4, P4HB, PAPOLA, PCGF5, PCIF1, PDS5A, PEX13, PIGH, POLR1H, POLR2C, POMP, PPA1, PPP4R3B, PRKAB1, PRMT5, PRPF4, PRPF40A, PSMA2, PSMB4, PSMC3, PSMD12, PSMD6, PSPC1, PTP4A1, PUDP, PURG, QRICH2, RANBP1, RBM8A, RER1, RNF4, RNPC3, RPS15A, RPS4X, RPS4Y1, RSKR, RSL24D1, RUNX1T1, SAP18, SARNP, SCAF8, SCML1, SDE2, SDHA, SDHB, SERPINE1, SF3A1, SH3GLB1, SHC3, SIAH1, SLC22A5, SLC35A2, SLC35F5, SLC39A8, SNRPA1, SNRPB, SNRPD3, SNTG1, SPCS2, SPPL2A, SRGAP3, SRRM4, SRSF3, SRSF7, SSBP1, STK36, STN1, STOML2, STX5, SUPT6H, SURF4, SUV39H2, SYNCRIP, TAF7, TCF4, TEF, TIMM10, TLR6, TMCC1, TMED5, TMEM225B, TMEM248, TMEM259, TMEM68, TNPO2, TNRC18, TOMM20, TPM2, TPRKB, TRA2B, TRADD, TRMT11, TXLNG, TXNDC12, UBE2D3, UBE3B, USP3, USP9Y, USPL1, UTP3, UTY, WDR1, WTAP, XBP1, ZBED1, ZBED5, ZFAND2A, ZFX, ZFY, ZNF10, ZNF200, ZNF207, ZNF267, ZNF486, ZNF605, ZNF608, ZNF611, ZNF77
Column: Table_1.xlsx-Table_S23-Table_S23_DEGs_found_between_M-controls_vs_F-controls_in_Whole_Hippocampus_brain_tissue_GSE48350

Paper: PMC11058985 (part 4 of 6)
